Paper: PMC7521990
Source: Rummagene, which extracts columns of genes from supplementary tables. Genes are given as human symbols even where the study used another organism, and not in the table's order.

Column: 41436_2020_854_MOESM1_ESM.doc-1-Gene_Symbol
Caption: for genetic diagnosis at a major pediatric referral hospital in Sydney, Australia, over a **1**  Supplementary Information
Genes (57): ABCB6, ALDH1A3, B3GLCT, BFSP1, BFSP2, BMP4, CHD7, COL4A1, CPAMD8, CRPPA, CRYAA, CRYAB, CRYBA1, CRYBA4, CRYBB1, CRYBB2, CRYBB3, CRYGC, CRYGD, CRYGS, CYP1B1, EPHA2, FKRP, FKTN, FOXC1, FOXE3, FTL, GALK1, GCNT2, GDF3, GDF6, GJA3, GJA8, HSF4, LARGE1, LIM2, LTBP2, MAF, MIP, OTX2, PAX2, PAX6, PITX2, PITX3, POMGNT1, POMT1, POMT2, PXDN, RAX, SHH, SLC16A12, SMOC1, SOX2, STRA6, VAX1, VIM, VSX2

Column: 41436_2020_Article_854.nxml--Gene_NM
Genes (11): ADAMTS17, COL4A1, CPAMD8, CYP1B1, FOXC1, FOXE3, GJA8, ITPR1, PAX6, PITX2, PXDN
